Paper: PMC4546491
Gene lists read by software from the paper's tables and supplementary files (Rummagene). Names were converted to human gene symbols, whatever the organism studied; row order is not kept.

Column: oncotarget-06-14614.nxml--Gene
Caption: have tumors with high target levels. We set the minimum amplitude threshold at a log**2**  Copy number variations detected in breast metastatic brain tumors for cancer genes that are the target of existing drugsCCND1DDR2ERBB2FGFR1JAK2JAK3KDRKITMUC1NTRK1PDGFRAPIK3CARAF1
Genes (13): CCND1 DDR2 ERBB2 FGFR1 JAK2 JAK3 KDR KIT MUC1 NTRK1 PDGFRA PIK3CA RAF1
